Paper: PMC11128454
Gene lists read by software from the paper's tables and supplementary files (Rummagene). Names were converted to human gene symbols, whatever the organism studied; row order is not kept.

Column: 41598_2024_62689_MOESM1_ESM.docx-3-Gene_names
Genes (32): ADAM10, AKAP12, ALYREF, CCN1, CCN2, CHMP2A, CHMP5, CHTOP, COL12A1, COL6A3, CSPG4, DDX1, DDX17, DDX21, DIP2B, DNMT1, EDIL3, EEF1G, EIF3F, EMILIN1, FKBP1A, FUS, FXR1, FXR2, GJA1, GLG1, GTF2E2, H2AC21, HLA-B, HNRNPA0, RACK1, TSLIG3B

Column: 41598_2024_62689_MOESM1_ESM.docx-4-Gene_names
Genes (38): HNRNPA2B1, HNRNPA3, HNRNPD, HNRNPR, HP1BP3, HSPA14, HSPG2, IFI16, IGF2BP1, IGF2BP2, IGSF8, IST1, JMJD6, LAMA4, LARP1, LARP7, LGALS1, LYAR, MAGED2, MAMDC2, MARCKS, MFGE8, MOV10, NID2, NUCLEOLIN, PABPC1, PABPC4, PARP1, PDCD6IP, PEBP1, PHF6, PLXNB2, PNO1, PRRC2A, PRRC2C, PRSS23, PSIP1, RAVER1

Column: 41598_2024_62689_MOESM1_ESM.docx-5-Gene_names
Genes (39): RPL10A, RPL17, RPL18, RPL19, RPL21, RPL27, RPL30, RPL32, RPLP2, RPS11, RPS12, RPS14, RPS15, RPS16, RPS2, RPS20, RPS24, RPS3A, RPS5, RPSA, RRBP1, SART1, SCAF11, SDCBP, SHMT2, SPATS2L, SRP14, SSRP1, STAU1, SYNCRIP, THBS2, TMA16, TMSB4X, TSG101, TSPAN6, TTYH3, YBX1, YBX3, ZNF787

Column: 41598_2024_62689_MOESM3_ESM.xlsx-Proteomics_data-Gene_names
Genes (2139): AACS, AAK1, AARS1, AASDHPPT, ABCC1, ABCE1, ABCF1, ABCF2, ABI1, ABI3BP, ABRAXAS2, ACACA, ACADVL, ACAP2, ACAT1, ACAT2, ACBD3, ACLY, ACO1, ACO2, ACOT7, ACP1, ACSL3, ACSL4, ACSS2, ACTB, ACTBL2, ACTG1, ACTL6A, ACTN1, ACTN4, ACTR10, ACTR1A, ACTR1B, ACTR2, ACTR3, ADAM10, ADAM9, ADAMTS1, ADAMTS12, ADAR, ADD1, ADD3, ADH5, ADK, ADRM1, ADSL, ADSS2, AFAP1, AGL, AGRN, AGTRAP, AHCY, AHNAK, AHSA1, AIMP1, AIMP2, AIP, AK2, AK4, AKAP12, AKR1A1, AKR1B1, AKR7A2, ALAD, ALB, ALCAM, ALDH16A1, ALDH7A1, ALDH9A1, ALDOA, ALDOC, ALPK3, ALYREF, AMPD2, ANAPC7, ANGPTL2, ANKFY1, ANKRD13A, ANKRD16, ANKRD17, ANKZF1, ANLN, ANO6, ANP32A, ANP32B, ANP32E, ANPEP, ANXA1, ANXA11, ANXA4, ANXA5, ANXA6, ANXA7, AP1B1, AP1M1, AP1S1, AP2A1, AP2A2, AP2B1, AP2M1, AP2S1, AP3B1, AP3D1, AP3M1, AP3S1, APEH, APEX1, APLP2, APOBEC3C, APOC3, APP, APPL1, APPL2, APRT, ARCN1, ARF4, ARF6, ARFGAP1, ARFGEF2, ARFIP1, ARGLU1, ARHGAP1, ARHGAP17, ARHGDIA, ARHGEF1, ARHGEF10, ARHGEF2, ARL1, ARL2, ARL4A, ARL6IP1, ARL6IP5, ARMC1, ARMC8, ARPC1A, ARPC1B, ARPC2, ARPC3, ARPC4, ARPC5, ARPC5L, ARRDC1, ASAP1, ASCC3, ASNS, ASPH, ASS1, ATG3, ATG4B, ATG5, ATG9A, ATIC, ATL2, ATL3, ATP1A1, ATP1B1, ATP1B3, ATP2A2, ATP2B1, ATP2B4, ATP2C1, ATP5F1A, ATP5F1B, ATP5PO, ATP6V0D1, ATP6V1A, ATP6V1B2, ATP6V1C1, ATP6V1D, ATP6V1E1, ATP6V1G1, ATP6V1H, ATRN, ATXN10, ATXN2, ATXN2L, AURKB, B2M, B4GALT4, BAG2, BAG3, BAG6, BANF1, BASP1, BAX, BCAP31, BCAS2, BCAT1, BGN, BIRC6, BLMH, BLVRA, BLVRB, BMP1, BRCC3, BRIX1, BRK1, BROX, BSG, BTF3, BTF3L4, BUB3, BUD23, BYSL, BZW1, C11orf98, C1QBP, C1R, C1S, C2CD5, C8orf33, CA9, CACNA2D1, CACYBP, CAD, CALD1, CALML5, CALR, CALU, CAMK2D, CAND1, CANT1, CANX, CAP1, CAP2, CAPG, CAPN1, CAPN2, CAPN5, CAPNS1, CAPRIN1, CAPZA1, CAPZA2, CAPZB, CARHSP1, CARM1, CARS1, CASK, CAST, CAT, CAV1, CAVIN1, CAVIN2, CAVIN3, CBR1, CBR3, CBX3, CBX5, CCAR1, CCAR2, CCBE1, CCDC22, CCDC6, CCDC80, CCDC86, CCN1, CCN2, CCNB1, CCT2, CCT3, CCT4, CCT5, CCT6A, CCT6B, CCT7, CCT8, CD109, CD44, CD47, CD59, CD81, CD9, CDC26, CDC37, CDC42, CDC5L, CDH13, CDH2, CDK1, CDK2, CDK4, CDK5, CDK9, CDKN2A, CELF1, CEMIP, CEP126, CEP170, CEP55, CEP97, CFAP77, CFH, CFL1, CFL2, CHAF1B, CHCHD3, CHD4, CHLSN, CHMP1A, CHMP1B, CHMP2A, CHMP4B, CHMP5, CHMP6, CHORDC1, CHP1, CHTOP, CIP2A, CIRBP, CIT, CKAP2, CKAP4, CKAP5, CLASP2, CLEC11A, CLIC1, CLIC4, CLNS1A, CLSTN1, CLSTN3, CLTA, CLTB, CLTC, CLU, CLUH, CMAS, CMPK1, CMTM6, CNBP, CNN2, CNN3, CNOT1, CNOT2, CNP, CNPY2, CNRIP1, COASY, COG4, COG7, COL11A1, COL12A1, COL18A1, COL1A1, COL1A2, COL3A1, COL4A1, COL4A2, COL5A1, COL5A2, COL6A1, COL6A2, COL6A3, COL8A1, COLGALT1, COMMD1, COMT, COPA, COPB1, COPB2, COPE, COPG1, COPG2, COPS2, COPS3, COPS4, COPS5, COPS6, COPS7A, COPS7B, COPS8, COPZ1, CORO1B, CORO1C, CORO7, COTL1, COX6C, CPNE1, CPNE2, CPNE3, CPSF1, CPSF6, CPSF7, CRK, CRKL, CRTAP, CRYZ, CS, CSDE1, CSE1L, CSK, CSNK2A2, CSNK2B, CSPG4, CSRP1, CSRP2, CSTB, CTBP1, CTBP2, CTNNA1, CTNNA2, CTNNB1, CTNNBL1, CTNND1, CTPS1, CTSA, CTSB, CTSC, CTSD, CTTN, CUL1, CUL2, CUL4A, CUL4B, CUL5, CUTA, CWC25, CXCL12, CYB5B, CYB5R3, CYFIP1, CYRIB, DAB2, DAGLB, DARS1, DAZAP1, DBI, DBN1, DBNL, DCAF7, DCD, DCK, DCN, DCTN1, DCTN2, DDAH2, DDB1, DDX1, DDX17, DDX19A, DDX21, DDX23, DDX39A, DDX39B, DDX46, DDX47, DDX5, DDX6, DECR1, DEK, DENR, DERA, DHFR, DHX15, DHX16, DHX29, DHX36, DHX38, DHX57, DHX9, DIAPH1, DIMT1, DIP2B, DIS3, DKC1, DKK1, DKK3, DLD, DLG1, DLST, DMBT1, DNAH8, DNAJA1, DNAJA2, DNAJA4, DNAJB1, DNAJB11, DNAJB4, DNAJC13, DNAJC2, DNAJC21, DNAJC5, DNAJC7, DNAJC9, DNASE1L1, DNM1, DNM1L, DNM2, DNMT1, DNPEP, DOCK7, DPF2, DPP3, DPP9, DPY30, DPYSL2, DPYSL3, DRG1, DST, DSTN, DTD1, DTYMK, DUT, DYNC1H1, DYNC1I2, DYNC1LI1, DYNC1LI2, DYNLL1, DYNLT1, DYNLT3, EBNA1BP2, ECE1, ECHS1, ECI1, ECM1, ECPAS, EDC4, EDIL3, EEF1B2, EEF1D, EEF1E1, EEF1G, EEF2, EFEMP1, EFEMP2, EFTUD2, EGFR, EHD1, EHD2, EHD3, EHD4, EIF2A, EIF2AK2, EIF2B1, EIF2B2, EIF2B3, EIF2B4, EIF2B5, EIF2S1, EIF2S2, EIF3A, EIF3B, EIF3D, EIF3E, EIF3F, EIF3G, EIF3H, EIF3I, EIF3K, EIF3L, EIF3M, EIF4A1, EIF4A2, EIF4A3, EIF4E, EIF4G1, EIF4G2, EIF4H, EIF5, EIF5B, EIF6, ELAC2, ELAVL1, ELMO2, ELOB, ELOC, ELOF1, ELP1, ELP2, ELP3, EMD, EMG1, EMILIN1, EMILIN2, EML4, ENAH, ENG, ENO1, ENO2, ENPP1, ENPP2, EPB41L2, EPHA2, EPHB2, EPHB4, EPHX1, EPRS1, EPS8, ERBIN, ERH, ERI1, ERO1A, ERP29, ERP44, ESD, ESYT1, ESYT2, ETF1, ETFA, ETFB, EVA1A, EVA1B, EWSR1, EXOC1, EXOC2, EXOC4, EXOC5, EXOC7, EXOSC1, EXOSC10, EXOSC2, EXOSC3, EXOSC4, EXOSC5, EXOSC6, EXOSC7, EXOSC8, EXOSC9, EXT1, EXT2, EXTL2, EZR, F13A1, F3, F8A1, F9, FABP1, FAM114A1, FAM120A, FAM168B, FAM3C, FAM91A1, FAP, FARSA, FARSB, FASN, FAU, FBL, FBLN2, FBLN7, FBN1, FBN2, FBXO7, FDFT1, FDPS, FDXR, FEN1, FERMT2, FERMT3, FH, FHL1, FHL2, FHOD1, FIP1L1, FKBP10, FKBP15, FKBP1A, FKBP3, FKBP4, FKBP5, FLII, FLNA, FLNB, FLNC, FLOT1, FLOT2, FMR1, FN1, FN3KRP, FRG1, FRYL, FSCN1, FST, FSTL1, FTH1, FTL, FUBP1, FUBP3, FUCA2, FUS, FXR1, FXR2, G3BP1, G3BP2, G6PD, GAA, GAK, GALK1, GALNT2, GANAB, GAPDH, GAPVD1, GAR1, GART, GBE1, GBF1, GCLM, GCN1, GDI1, GDI2, GEMIN5, GET3, GET4, GFPT1, GFPT2, GFRA1, GFUS, GGH, GID8, GIGYF2, GINS1, GINS3, GJA1, GJC1, GLA, GLB1, GLCE, GLG1, GLIPR1, GLIPR2, GLO1, GLRX3, GMDS, GMPPA, GMPPB, GMPS, GNA11, GNA13, GNAI1, GNAI2, GNAI3, GNAQ, GNAS, GNB1, GNB2, GNB4, GNE, GNG12, GNL1, GNS, GOLGA3, GOLGA7, GOLIM4, GOLM2, GOLPH3, GOLT1B, GOPC, GORASP2, GOT1, GOT2, GPC1, GPI, GPS1, GRB2, GREM1, GRHPR, GRN, GRPEL1, GRWD1, GSDMD, GSE1, GSK3A, GSK3B, GSN, GSPT1, GSS, GSTA3, GSTM3, GSTO1, GSTP1, GTF2B, GTF2E2, GTF2F1, GTF2I, GTPBP1, GTPBP4, GYG1, GYS1, H1-0, H1-1, H1-10, H1-2, H1-3, H1-4, H1-5, H2AC21, H3-3A, H3-7, H3C15, H4C1, HADHA, HAPLN3, HARS1, HAT1, HAUS5, HAUS8, HBA1, HBB, HBS1L, HCFC1, HDAC1, HDAC2, HDGF, HDGFL2, HDLBP, HEBP1, HEG1, HERC4, HEXB, HEXIM1, HFE, HGS, HINT1, HINT2, HIP1, HK1, HK2, HLA-A, HLA-B, HLA-C, HLA-G, HMGA1, HMGA2, HMGB1, HMGB2, HMGCS1, HMGN1, HMGN4, HMOX2, HNRNPA0, HNRNPA2B1, HNRNPA3, HNRNPAB, HNRNPC, HNRNPD, HNRNPDL, HNRNPF, HNRNPH1, HNRNPH2, HNRNPH3, HNRNPK, HNRNPL, HNRNPLL, HNRNPM, HNRNPR, HNRNPU, HNRNPUL1, HNRNPUL2, HOOK3, HP1BP3, HPCAL1, HPRT1, HRNR, HS2ST1, HSD17B10, HSP90AA1, HSP90AB1, HSP90B1, HSPA1L, HSPA2, HSPA4, HSPA5, HSPA8, HSPA9, HSPB1, HSPBP1, HSPD1, HSPE1, HSPG2, HSPH1, HTATSF1, HTRA1, HTT, HUWE1, HYOU1, IARS1, ICAM1, IDH1, IDH2, IFI16, IGF2, IGF2BP1, IGF2BP2, IGF2BP3, IGF2R, IGFALS, IGFBP4, IGFBP6, IGFBP7, IGSF8, IK, IKBKG, IL6ST, ILF2, ILF3, ILK, IMMT, IMPDH2, IPO11, IPO4, IPO5, IPO7, IPO8, IPO9, IQGAP1, IST1, ITCH, ITGA2, ITGA3, ITGA4, ITGA5, ITGA6, ITGAV, ITGB1, ITGB3, ITGB5, ITGB6, ITGBL1, ITM2C, ITPA, JAK1, JPT1, KARS1, KATNAL2, KCMF1, KDM1A, KHDRBS1, KHSRP, KIAA2013, KIF11, KIF15, KIF23, KIF2A, KIF3A, KIF5B, KIFBP, KIRREL1, KLC1, KLC2, KLHDC4, KNTC1, KPNA1, KPNA2, KPNB1, KRAS, KRT1, KRT10, KRT14, KRT16, KRT17, KRT2, KRT5, KRT9, KTI12, LAMA1, LAMA2, LAMA4, LAMA5, LAMB1, LAMB2, LAMC1, LAMP1, LAMTOR1, LAMTOR5, LANCL1, LAP3, LARP1, LARP4, LARP4B, LARS1, LASP1, LDHA, LDHB, LGALS1, LGALS3, LGALS3BP, LGALS8, LIG1, LIMA1, LIMS1, LLGL1, LLPH, LMAN1, LMAN2, LMNA, LMNB1, LMNB2, LMO7, LONP1, LOX, LOXL1, LOXL2, LRP1, LRRC47, LRRC59, LRRFIP1, LSM14A, LSM14B, LSM2, LSM3, LSM4, LSM5, LSM8, LTBP3, LTF, LTN1, LTV1, LUC7L, LUC7L2, LUC7L3, LUM, LUZP1, LYAR, LYPLA1, LYPLA2, LYZ, M6PR, MACF1, MACROH2A1, MAGED2, MAMDC2, MAN2A1, MAN2B1, MAP1A, MAP1B, MAP1S, MAP2K1, MAP2K2, MAP2K3, MAP3K20, MAP4, MAP7D1, MAPK1, MAPK1IP1L, MAPK3, MAPRE1, MAPRE2, MARCKS, MARCKSL1, MAT2A, MAT2B, MATN2, MATR3, MAVS, MBTPS1, MCAM, MCM2, MCM3, MCM4, MCM5, MCM6, MCM7, MCMBP, MCTS1, MDH1, MDH2, MDK, ME1, MEAF6, MEAK7, MECP2, MED4, MEMO1, METAP2, METTL1, MFAP2, MFAP4, MFGE8, MID1, MIF, MME, MMP19, MMP2, MMS19, MOB4, MOV10, MOXD1, MPG, MPST, MPZL1, MRC2, MRE11, MRGPRF, MRI1, MRTO4, MSH2, MSH6, MSN, MTA1, MTA2, MTAP, MTHFD1, MTMR6, MTPAP, MTPN, MTR, MTREX, MVB12A, MVD, MVP, MYADM, MYCBP, MYDGF, MYG1, MYH10, MYH11, MYH14, MYH9, MYL6, MYL6B, MYL9, MYO18A, MYO1B, MYO1C, MYO1E, MYOF, NAA10, NAA15, NAA50, NACA, NAE1, NAGK, NAMPT, NANS, NAP1L1, NAP1L4, NAPA, NAPG, NARS1, NASP, NCAPD2, NCAPG, NCAPH, NCBP1, NCBP2, NCKAP1, NDOR1, NDRG1, NDRG3, NECTIN2, NEDD1, NEDD4, NEDD4L, NEDD8, NEK7, NEK9, NELFE, NEMF, NFX1, NHERF1, NIBAN1, NIBAN2, NID1, NID2, NIF3L1, NIFK, NIPSNAP1, NIT2, NMD3, NME1, NME2, NMT1, NMT2, NNMT, NOB1, NONO, NOP16, NOP2, NOP56, NOP58, NOTCH2, NPC2, NPEPL1, NPLOC4, NPM1, NPTN, NQO1, NRAS, NRBP1, NRG1, NRP1, NSDHL, NSF, NSFL1C, NSRP1, NSUN2, NT5C2, NT5E, NTMT1, NTN4, NUCB1, NUCB2, NUCLEOLIN, NUDC, NUDCD1, NUDCD2, NUDT21, NUDT5, NUMA1, NUP214, NUP37, NUP43, NUP93, NUSAP1, NUTF2, NXF1, OAT, OCRL, OGA, OGFOD1, OGN, OGT, OLA1, OLFML2A, OLFML2B, OLFML3, OSBP, OTUB1, OXSR1, P3H1, P4HA1, P4HA2, P4HB, PA2G4, PAAF1, PABPC1, PABPC4, PABPN1, PACSIN2, PACSIN3, PAFAH1B1, PAFAH1B2, PAICS, PAIP1, PAK1IP1, PAK2, PALLD, PALM2AKAP2, PAM, PAMR1, PANK4, PAPSS1, PAPSS2, PARK7, PARP1, PARP4, PBDC1, PCBP1, PCBP2, PCMT1, PCNA, PCOLCE, PCSK9, PDAP1, PDCD4, PDCD6, PDCD6IP, PDGFC, PDGFRB, PDGFRL, PDHB, PDIA3, PDIA4, PDIA6, PDLIM1, PDLIM5, PDLIM7, PDXDC1, PDXK, PEBP1, PEF1, PELP1, PEPD, PES1, PEX6, PFAS, PFDN2, PFDN4, PFDN5, PFDN6, PFKL, PFKM, PFKP, PFN1, PFN2, PGAM1, PGD, PGK1, PGM1, PGM2, PGM3, PGRMC1, PHB1, PHB2, PHF5A, PHF6, PHGDH, PHOX2B, PHPT1, PI4K2A, PICALM, PIN1, PIP, PKM, PLAA, PLAT, PLAUR, PLCG1, PLEC, PLEKHB2, PLIN3, PLK1, PLOD1, PLOD2, PLOD3, PLP2, PLS3, PLXNB2, PML, PNN, PNO1, PNP, PODN, POLA1, POLD2, POLR1C, POLR2A, POLR2B, POLR2C, POLR2E, POLR3D, POP7, POSTN, PPA1, PPAT, PPFIBP1, PPIA, PPIB, PPIF, PPIL1, PPIL4, PPM1G, PPME1, PPP1CA, PPP1CB, PPP1CC, PPP1R12A, PPP1R7, PPP1R8, PPP2CA, PPP2CB, PPP2R1A, PPP2R1B, PPP2R2A, PPP2R5D, PPP2R5E, PPP3R1, PPP4C, PPP5C, PPP6C, PPP6R3, PRDX1, PRDX2, PRDX3, PRDX5, PRDX6, PREP, PRIM1, PRIM2, PRKAA1, PRKAR1A, PRKAR2A, PRKCA, PRKCSH, PRKDC, PRKRA, PRMT1, PRMT5, PRNP, PROCR, PRPF19, PRPF3, PRPF31, PRPF4, PRPF40A, PRPF6, PRPF8, PRPS1, PRPS2, PRPSAP1, PRPSAP2, PRRC1, PRRC2A, PRRC2C, PRSS23, PSAP, PSEN1, PSIP1, PSMA1, PSMA2, PSMA3, PSMA4, PSMA5, PSMA6, PSMA7, PSMB1, PSMB10, PSMB2, PSMB3, PSMB4, PSMB5, PSMB6, PSMB7, PSMB8, PSMB9, PSMC1, PSMC2, PSMC3, PSMC4, PSMC5, PSMC6, PSMD1, PSMD10, PSMD11, PSMD12, PSMD13, PSMD14, PSMD2, PSMD3, PSMD4, PSMD5, PSMD6, PSMD7, PSMD8, PSMD9, PSME3, PSMG1, PSMG2, PTBP1, PTBP3, PTGES3, PTGFRN, PTGR1, PTK7, PTMA, PTMS, PTN, PTPN1, PTPN11, PTPN12, PTPRF, PTTG1IP, PTX3, PUF60, PUM1, PUM2, PURA, PURB, PVR, PWP1, PXDN, PXN, PYCR3, PYGB, PYGL, PYM1, PZP, QDPR, QNG1, QPCT, QRICH1, QSOX1, QTRT1, RAB10, RAB11FIP1, RAB13, RAB14, RAB18, RAB1A, RAB21, RAB22A, RAB23, RAB2A, RAB31, RAB32, RAB34, RAB35, RAB3A, RAB3B, RAB3GAP1, RAB3GAP2, RAB5A, RAB5B, RAB5C, RAB6C, RAB7A, RAB8A, RAB8B, RAC1, RACGAP1, RACK1, RAD23B, RAD50, RAI14, RALA, RALB, RALGPS2, RALY, RAN, RANBP1, RANBP9, RANGAP1, RAP1A, RAP1B, RAPGEF6, RARS1, RASA1, RAVER1, RBBP4, RBBP7, RBM14, RBM22, RBM25, RBM3, RBM39, RBM4, RBM42, RBM8A, RBMS2, RBX1, RCC1, RCC2, RCN1, RCN2, RCN3, RCOR1, RDH11, RDX, RECQL, RELCH, RER1, RFC1, RFC2, RFC3, RFC4, RFC5, RFTN1, RGN, RHEB, RHOA, RHOC, RHOG, RIC8A, RIOK2, RIPK1, RIPOR1, RNASEH2A, RNF115, RNF20, RNF40, RNH1, RNMT, RNPEP, RNPS1, RO60, ROCK1, ROCK2, RPA1, RPA2, RPA3, RPAP3, RPF2, RPL10, RPL10A, RPL11, RPL12, RPL13, RPL13A, RPL14, RPL15, RPL17, RPL18, RPL18A, RPL19, RPL21, RPL22, RPL22L1, RPL23, RPL23A, RPL24, RPL26, RPL26L1, RPL27, RPL27A, RPL28, RPL29, RPL3, RPL30, RPL31, RPL32, RPL34, RPL35, RPL35A, RPL36, RPL36A, RPL37A, RPL38, RPL4, RPL5, RPL6, RPL7, RPL7A, RPL8, RPL9, RPLP1, RPLP2, RPN1, RPN2, RPP30, RPRD1B, RPS11, RPS12, RPS13, RPS14, RPS15, RPS15A, RPS16, RPS17, RPS18, RPS19, RPS2, RPS20, RPS21, RPS23, RPS24, RPS25, RPS27, RPS27L, RPS28, RPS29, RPS3, RPS3A, RPS4X, RPS5, RPS6, RPS6KA1, RPS7, RPS8, RPS9, RPSA, RRAS, RRAS2, RRBP1, RRM1, RRP12, RSL1D1, RTCB, RTN3, RTN4, RTRAF, RUVBL1, RUVBL2, S100A10, S100A11, S100A13, S100A16, S100A6, S100A9, SAE1, SAFB2, SAMD9, SAMHD1, SAR1A, SAR1B, SART1, SART3, SCAF11, SCAF4, SCAMP1, SCAMP2, SCAMP3, SCAMP4, SDC1, SDC4, SDCBP, SDF4, SDHA, SEC13, SEC16A, SEC22B, SEC23A, SEC23IP, SEC24A, SEC24C, SEC24D, SEC31A, SEH1L, SEMA7A, SEPTIN10, SEPTIN11, SEPTIN7, SEPTIN8, SEPTIN9, SERBP1, SERINC3, SERPINB2, SERPINB6, SERPINB7, SERPINE1, SERPINE2, SERPINH1, SETD3, SF1, SF3A1, SF3A2, SF3A3, SF3B1, SF3B2, SF3B3, SF3B4, SF3B5, SF3B6, SFN, SFPQ, SFRP1, SGTA, SH3BGRL, SH3BGRL3, SH3BP4, SH3GL1, SHC1, SHCBP1, SHMT1, SHMT2, SHROOM3, SKIC2, SKIC3, SKIC8, SKP1, SLC16A1, SLC16A2, SLC16A3, SLC1A4, SLC1A5, SLC25A11, SLC25A48, SLC2A1, SLC30A1, SLC38A2, SLC39A14, SLC3A2, SLC43A3, SLC44A1, SLC44A2, SLC7A1, SLC7A5, SLIT2, SLTM, SMARCA1, SMARCA5, SMARCB1, SMARCC1, SMARCC2, SMARCD2, SMARCE1, SMC1A, SMC2, SMC3, SMC4, SMG8, SMN1, SMS, SMTN, SMU1, SNAP23, SNAPIN, SND1, SNRNP200, SNRNP40, SNRNP70, SNRPA, SNRPA1, SNRPB2, SNRPC, SNRPD1, SNRPD2, SNRPD3, SNRPE, SNRPF, SNTB2, SNU13, SNW1, SNX1, SNX2, SNX27, SNX6, SNX9, SOD3, SPAG5, SPAG9, SPARC, SPART, SPATA7, SPATS2, SPATS2L, SPIN1, SPOCK1, SPTAN1, SPTBN1, SPTLC1, SQSTM1, SREK1, SRFBP1, SRGN, SRI, SRM, SRP14, SRP19, SRP54, SRP68, SRP72, SRP9, SRPK1, SRPX, SRPX2, SRRM1, SRRM2, SRRT, SRSF1, SRSF10, SRSF11, SRSF3, SRSF5, SRSF7, SRSF9, SSB, SSBP1, SSC5D, SSR4, SSRP1, STAM, STAT1, STAT2, STAT3, STATH, STAU1, STAU2, STC2, STIP1, STK38, STK4, STMN1, STOM, STOML2, STRAP, STRN, STRN3, STX4, STX7, STXBP1, STXBP3, SUB1, SUPT16H, SUPT5H, SYNCRIP, SYNE1, SYPL1, TAF15, TAGLN, TAGLN2, TALDO1, TARDBP, TARS1, TAX1BP3, TBC1D10B, TBC1D13, TBC1D2, TBC1D24, TBCA, TBCB, TBCC, TBCD, TBCE, TBK1, TBPL1, TCAF1, TCERG1, TCF25, TCOF1, TCP1, TECR, TENM3, TF, TFG, TFPI, TFPI2, TFRC, TGFB1, TGFB2, TGFBI, TGM2, TGOLN2, THBS1, THBS2, THBS3, THBS4, THOP1, THUMPD1, THY1, TIAL1, TIGAR, TIMP1, TIMP2, TIMP3, TJP1, TJP2, TK1, TKT, TLN1, TM9SF2, TM9SF3, TM9SF4, TMA16, TMCO1, TMED10, TMEM181, TMOD3, TMPO, TMSB10, TMSB4X, TMX1, TNC, TNFRSF11B, TNPO1, TNPO3, TOMM22, TOMM34, TOP1, TOP2A, TOR1B, TP53, TP53BP1, TP53RK, TPBG, TPD52L2, TPI1, TPM1, TPM2, TPM3, TPM4, TPP1, TPP2, TPT1, TRA2A, TRA2B, TRAF2, TRAP1, TRIM23, TRIM25, TRIM28, TRIM33, TRIM56, TRIP12, TRIP13, TRMT1, TRMT112, TRMT6, TRMT61A, TSG101, TSLIG3A, TSLIG3B, TSN, TSNAX, TSPAN14, TSPAN4, TSPAN5, TSPAN6, TSPAN9, TSR1, TTC9C, TTI1, TTLL12, TTYH3, TUBA1A, TUBA1B, TUBA1C, TUBA4A, TUBAL3, TUBB, TUBB1, TUBB2A, TUBB2B, TUBB3, TUBB4A, TUBB4B, TUBB6, TUBB8, TUBGCP2, TUBGCP3, TUFM, TUT7, TWF1, TXLNA, TXN, TXNDC12, TXNDC17, TXNDC5, TXNDC9, TXNL1, TXNRD1, TYMS, TYR, U2AF1, U2AF2, UAP1, UBA1, UBA2, UBA3, UBA5, UBA6, UBAP2L, UBE2C, UBE2L3, UBE2M, UBE2V1, UBE2Z, UBL4A, UBR1, UBR4, UCHL3, UCHL5, UCK2, UFL1, UGDH, UGP2, UHRF1, UMPS, UNC45A, UPF1, UPF2, UPF3B, UQCRC2, UQCRH, UROD, USO1, USP10, USP14, USP15, USP22, USP39, USP5, USP7, USP8, USP9X, USP9Y, UTRN, UXS1, VAC14, VAMP2, VAMP3, VAMP5, VAPA, VAPB, VARS1, VASN, VASP, VAT1, VCAN, VCL, VCP, VCPIP1, VDAC2, VDAC3, VEGFC, VIM, VPS18, VPS26A, VPS26C, VPS28, VPS29, VPS35, VPS37B, VPS37C, VPS4A, VPS4B, VPS50, VPS51, VRK1, VTA1, WARS1, WASF2, WASHC4, WDFY1, WDR1, WDR11, WDR26, WDR4, WDR70, WDR77, WDR82, WDR87, WNT5A, WNT5B, WRAP53, XPNPEP1, XPO1, XPO5, XPO7, XPOT, XRCC5, XRCC6, XRN2, YARS1, YBX1, YBX3, YIPF6, YKT6, YPEL5, YTHDF2, YWHAB, YWHAE, YWHAG, YWHAH, YWHAQ, YWHAZ, ZC3H15, ZC3H3, ZC3HAV1, ZC3HAV1L, ZDHHC5, ZFR, ZNF207, ZNF44, ZNF598, ZNF787, ZNRD2, ZW10, ZYX, ZZEF1
